Paper: PMC5297776
Source: Rummagene, which extracts columns of genes from supplementary tables. Genes are given as human symbols even where the study used another organism, and not in the table's order.

Column: ijms-18-00143.nxml--Gene
Caption: mutations of the TP53 gene and 71% had inactivating mutations of the RB1 gene (**Table 3**)  Prevalence of common gene mutations for pNEC by targeted-sequencing dataTP53RB1CDKN2ACDKN2BKRASMEN1DAXX
Genes (7): CDKN2A, CDKN2B, DAXX, KRAS, MEN1, RB1, TP53
